Paper: PMC11866031
Source: Rummagene, which extracts columns of genes from supplementary tables. Genes are given as human symbols even where the study used another organism, and not in the table's order.

Column: jamanetwopen-e2461639.nxml-Table_2-Gene
Genes (12): BRCA2, STK11, BARD1, MAP3K1, XRCC2, CDH1, RAD51C, FANCM, RAD51D, RAD50, PTEN, CHEK2
